Paper: PMC4369370
Source: Rummagene, which extracts columns of genes from supplementary tables. Genes are given as human symbols even where the study used another organism, and not in the table's order.

Column: 12964_2015_95_MOESM1_ESM.xlsx-complete_gene_list_Hypergravity-Unnamed_0
Genes (157): ABCC3, ADA2, ADAM19, ADGRG6, ADORA1, ADTRP, AEBP1, AKR1B10, ALDH1A3, ALDOC, ANGPTL4, ARHGDIB, BIRC3, BMP4, C19orf33, C1QTNF1, CA12, CA2, CD70, CDH2, CGNL1, CH25H, CHI3L2, CHURC1, COL2A1, COL4A1, COL4A2, COL4A5, COLEC12, CPXM2, CREB5, CRTAC1, CRYGS, CST6, CTAG2, CTSC, CXCL12, CXCL6, CYP4V2, DLK1, DSP, EBF1, EBF3, EDN1, EFHD1, EMILIN2, EPB41L3, EPDR1, ERAP2, ESM1, FBN2, FGF9, FGFBP2, FLNB, FOLR3, FOXD1, FOXQ1, FSTL3, FZD9, GALNT4, GASK1B, GCNT3, GDF5, GPNMB, GSTM1, GSTM2, H2BC5, HAPLN1, HHIP, HLA-B, HOPX, HOXC8, HOXD10, HYAL1, IFIT1, ITGB1BP1, KCNJ2, KCNK1, KCNK2, KRT16, KRT19, KRT81, LAMA5, LAMC2, LDB2, LOXL4, LRRC32, LRRN3, MATN2, MEOX2, MFF, MMP10, MMP3, MOXD1, MR1, MSLN, MSX1, MT1F, MT1M, MT1X, MXRA5, MYL9, NCF2, NDP, NOTCH3, NPTX1, NTM, OAF, OGN, OLFM1, OLFML2B, OMD, PAMR1, PAWR, PDE1A, PGF, PGM5, PIK3C2A, PKIA, PNMA2, PRG4, PSG4, RETREG1, RGCC, RGS4, S100A3, S100A4, SCARA3, SEL1L3, SERPINA3, SLC1A3, SLC7A8, SMOC2, SNORC, SORBS2, SPINT2, SPTLC3, SRGN, SRPK2, SRXN1, STMN2, STXBP6, TAGLN, TFAP2A, TFG, TFPI2, TGM3, THBS2, TMEM119, TPR, TSPAN10, TSPAN13, TUFT1, TXNRD1, UCHL1, WNT5A, ZNF185

Column: 12964_2015_95_MOESM2_ESM.docx-0-Gene
Genes (18): CAV2, CCN2, CCNA2, CD44, CXCL8, EDN1, EGF, EZR, FGF17, FGF9, IL15, IL6, PRKAA2, PRKCA, TNF, VCAM1, VEGFA, VEGFD
